Paper: PMC6912197
Gene lists read by software from the paper's tables and supplementary files (Rummagene). Names were converted to human gene symbols, whatever the organism studied; row order is not kept.

Column: animals-09-00858.nxml--Gene_SNP
Genes (12): FABP3, IGF1, IGF2, LEP, LEPR, LIPE, MC4R, PHKG1, RETN, RYR1, SCD, UBE3C
